Paper: PMC5735820
Source: Rummagene, which extracts columns of genes from supplementary tables. Genes are given as human symbols even where the study used another organism, and not in the table's order.

Column: 12886_2017_642_MOESM2_ESM.xlsx-Sheet1-Gene
Caption: individuals in the RLSC group and one individual in the CC group (Additional file **2**)  Identification of genetic variants and filtering analysis for the RLSC and CC groups. (XLSX 22 kb)
Genes (128): AAAS, ACE, ADA2, ADGRV1, AGBL1, AGL, AGRN, ALMS1, ALPK3, APOB, ARID1B, ATM, ATN1, ATP13A2, ATP1A2, ATXN1, ATXN2, ATXN7, BEAN1, BFSP2, CA2, CACNA1D, CBL, CDH3, CDKN2B, CHRNE, CKAP2L, CLPP, CNGB1, COG4, COL4A5, CPAP, CPLANE1, CRYBA4, CRYGD, CTDSP2, CTNS, DPM1, ERCC4, ERCC6, EYS, FANCD2, FASN, FIG4, FLCN, FOXRED1, FREM2, FRG1, FYCO1, GALNS, GATA6, GFER, GLI3, GNPAT, GPR179, GRM6, GSN, GUSB, HERC2, HNRNPDL, INPPL1, ITGB4, ITM2B, KANSL1, KCNC3, KCNV2, KRT10, KRT6A, KRT71, LAMC3, LRP2, MAK, MARS2, MMADHC, MYO5A, MYO7A, MYOC, NDUFA11, NPC1, NSUN2, NTRK1, OSMR, PALB2, PCNT, PEX16, PIEZO2, PITPNM3, PLCD1, PLG, PLOD1, PLOD3, POLR3A, POMT1, PPP2R2B, PRCD, PRKRA, PRX, PTCH2, RAB27A, RAI1, RASA2, RAX2, RBP3, RDH12, ROR2, RP1L1, RYR1, SC5D, SCN1A, SCN9A, SEC14L3, SH3TC2, SLC20A2, SLCO2A1, SRCAP, SYNE1, TBC1D7, TBP, TCIRG1, TGM1, TRIM37, TTLL5, TTN, TUBA8, TWIST1, TYK2, UCHL1, WFS1
